Paper: PMC7644901
Gene lists read by software from the paper's tables and supplementary files (Rummagene). Names were converted to human gene symbols, whatever the organism studied; row order is not kept.

Column: fgene-11-583106.nxml--Gene
Caption: index SNPs that were strongly associated with leukocyte telomere length (p < 5.00E-8; see **Table 1**)  Independent index single nucleotide polymorphisms (SNPs) associated with leukocyte telomere length in the European populationPARP1SENP7TERCMOB1BNAF1TERTCARMIL1PRRC2APOT1OBFC1ATMDCAF4TERF2RFWD3MPHOSPH6ZNF208STMN3
Genes (16): SENP7 PARP1 STMN3 MOB1B PRRC2A MPHOSPH6 DCAF4 TERT STN1 NAF1 RFWD3 CARMIL1 ZNF208 ATM POT1 TERF2
